Gene lists read by software from the paper's tables and supplementary files (Rummagene). Names were converted to human gene symbols, whatever the organism studied; row order is not kept.

Genes (173): ZNF334 UGT2B15 PARM1 NLGN4Y CCNB3 NAV2 UTY RHBG ARPIN PREX1 TMCC3 HS6ST2 TSPAN8 CRYAB TMC5 TRDN GBA3 LUZP2 HPSE SYT13 USP9Y PPP1R14C ADAM23 DDX3Y BCAN INAVA MAB21L4 ALB ICAM1 ST8SIA4 IGFBP3 PHLDA3 CTAG2 SAMD4A DISC1 TMEM59L TMT1A RALYL PLD1 NFATC4 CD33 GPR27 SOX9 TMSB4X PKNOX2 PDGFC SNCG MAP7D3 IKBKE CPS1 EIF1AY ZNF728 SNCA PRSS12 TENM1 EPHA7 P2RX7 PPARG CHST3 SOX5 ZFY SLCO3A1 IFT57 CYP2S1 ZNF714 ARHGAP20 BARX2 CACNA2D1 UGT2B28 ELOVL4 LRATD1 ALDH1A1 PEG10 DAAM2 PRKN ACOX2 TSPAN32 AGR2 ELFN2 LYPD6 KCNH2 SYDE2 ABCG2 ZSCAN31 RGS11 MECOM MAF SP100 DNAH2 RAET1E CLU FGF9 MAP1LC3A TGFBR2 AGT PKIB SCUBE1 LYPD6B SP140L BHLHE41 DIO1 XAGE3 SNAI2 MAGEA4 DAB1 ZNF257 PGLYRP2 VIM RPS4Y2 HOPX FA2H ITGA11 CD163L1 ADORA1 CRISPLD1 SOD3 ITGA3 MAP1B IL32 TRIM38 RHOBTB1 TSPAN6 SP8 TBX4 HS3ST4 FBXO15 DPYD MT1F RND3 DHRS2 GPR156 PRDM16 BFAR ANKRD2 SEMA6B CYRIA PRPF8 ADRA2A APOC1 HSD3B7 NRIP3 ROBO1 ARAP3 TRIM54 KALRN RANBP3L ARHGEF25 MAT1A CCM2L ITGB8 CCDC74B PCDH7 PRKG2 BAMBI TSLP OAS1 PXDN FOXJ1 PTGS1 LINGO1 UGT2B17 CLCN4 KDM5D TNNT1 NEFL ZNF737 NRXN3 LAMB3 CYYR1 UGT2B11 NR3C1 GHDC RBPMS2
Column: mmc5.xlsx-Top_changed_genes-Unnamed_2
Caption: See also Figures S4 and S5 and **Table S4**  Table S4. Top Changed Genes and Results of PANTHER Pathway Analysis Based on RNA-Seq Analysis, Related to Figure 5

Genes (867): EBF3 COLGALT2 VCX3A MEI1 ARID5B PPM1L NLRC5 PRUNE2 PDE10A ARHGAP22 ZNF579 EGR1 NAP1L2 KCNK9 COL7A1 ZDHHC15 CPVL MAN1A1 LEF1 LPL BAMBI CROCC2 PLOD2 TRANK1 MAST1 BRSK1 USP9Y HGF RAB37 TMCC3 BCL2L14 PDE3B MLLT3 C1orf116 SERINC2 AKR1C3 RBM24 HAP1 CCDC80 ADAMTS1 CFAP53 TRIM38 FAM184A TRPS1 BCAN TP73 TSPOAP1 ICAM1 VPREB3 ITPRID2 CPT1C AMIGO1 C3orf80 HES6 CDH26 TMSB4X CLIP2 ZNF737 MOGAT2 ZNF648 DISC1 DIXDC1 SLC25A6 SP8 NAALAD2 TMT1B SLC30A4-AS1 C1RL NOTCH3 HYLS1 ADA2 B4GALNT1 RTL5 FREM1 CD33 CCNB3 LOX CD200 VIM ACKR3 SIDT1 ADAMTS7 IKBKE NTN1 RASSF2 TMCC2 OSBPL10 PLAAT4 DZANK1 STOM CC2D2A SUGCT CLU HPN NINL AFAP1L2 TMTC1 DEGS1 OAS1 ITGB8 FBXL17 FSD1 MYB BRSK2 CNTN5 BCAM MUC13 IFITM2 APOC1 PTCH2 PRKG2 CLCN4 ZBTB16 ADCY5 SLC51A SPOCK2 LMTK3 CT45A1 PLA2G4D ZBED1 LDLRAD2 ZNF728 CLDND2 GNMT MMRN2 GBA3 ZNF610 EIF1B ADGRL2 RGL3 DPYSL5 ADGRB1 CCDC102A SERPINE2 GPR26 IFIT2 HMX1 MAP7D3 UAP1 GCSAM TRPV3 GCNT3 DQX1 MAP1LC3A TMEM255B PGM1 KATNAL2 PLCG2 FOXN4 ST6GALNAC2 CACNA1I GPR156 MECOM POU3F2 MAP1B SAMD5 MMADHC PRKAR2B PXYLP1 DZIP1L NR3C2 ZNF93 CEBPG HIP1 NEURL3 PLEKHA2 VWA2 PMEPA1 PHLDA3 CYP2J2 INHBB SLC22A15 CRYM APBB1 BMP7 ZNF671 SACK1E FAM8A1 HES2 CCDC74B C1QTNF9B IGSF9B PRPH KCNH2 ARAP3 CARD6 NNMT NMNAT2 TGM3 SEMA3E VCY NKX2-8 HRH1 LAMB1 RHBG PKIB GNB4 DDR2 MACROH2A2 TNFRSF21 CNTNAP3 EMID1 GRB10 NXN KCNMA1 MX1 PLPP3 CBLN2 H4C5 PRLR SEMA3G PREX2 P2RX7 CITED4 BDKRB2 ZNF135 ESR1 GPR27 ISX LSM14A PLCD1 ACSL5 FAM20C HSD17B7 TNFRSF19 KAT2B RBPMS FXYD5 ITGA11 ILDR2 DAB1 FBN1 WNT6 EPHA7 SAGE1 MR1 ADRA2A NR3C1 CTAG2 SNCA CA11 STK32A UGT2B17 TGFA FGF22 MUC1 RNF217 C3orf52 NKX2-1 PITPNC1 IFIT3 MGAT4A MCIDAS TM4SF1 INAVA GDF15 BFAR NPPC ZNF772 ETNPPL LINGO1 IFI35 CAPN5 DAAM2 NHLRC4 RNF182 ZNF883 PRDM11 SH2D6 IPCEF1 WNK3 CNTN3 RBP3 KCNIP3 KALRN POU2AF3 ERG FFAR2 PDE1A TSPAN5 ZNF454 ADCY1 PRR16 RBPMS2 KNDC1 IDH3G RAP2A TRIM54 SULT2B1 EFNA5 ELOVL4 TMEM266 LGALS3BP MCC SLC1A4 GRIN3A TMEM200C ASIC3 ZBTB47 NOX5 PLK2 TMEFF2 SGK1 TLE5 ARHGEF26 HSD11B1L KCNMB4 SLPI MSI1 MAFB FXYD3 TNNT1 HMGCS2 TMEM210 CDH12 GNAL KCNN2 ZSCAN18 C1orf167 C3orf18 PTK6 TMT1A NLGN1 HSD3B7 SLC2A3 IRX2 FAM3C HPSE ZNF843 LIX1L MAT1A TGM6 SAMD12 APOBEC3H KLK4 DNAAF3 PLXDC2 KIF21B ZNF365 CYYR1 CNKSR2 JCAD LRP1 GCNT2 LIPG RAET1E IL27RA MUC5B HOXC9 SLC9A9 PLXDC1 ALDH2 CACNB2 KIRREL1 TUBA3D ITPR2 NAV2 PNPLA3 PUF60 CHST15 AGPAT4 COL26A1 HLA-B PEX39 DENND2B RWDD2A NEFL IFI44L ADAM12 EPHA10 RALYL CCER2 P2RY1 PEG3 BARX2 HSPA12B TFF3 APP MRAS CHRDL1 ENTPD7 HS6ST2 VEGFB DNAH2 CHAC1 ITGA3 GAREM1 FRMD4B IGFLR1 HTR2C PLA1A PELI2 PRSS23 TENM2 CILP2 SULF2 SMIM1 TFEB SLC7A11 CCM2L DLG2 UPK3A MCTP1 SYT13 IL1R2 AZGP1 ARHGDIG BHLHE41 GGT1 SYDE1 LAMB3 TUBB4A RNF112 PRPF8 PKNOX2 CENPV NLGN4Y SOX11 ZNF502 SFN ALB TUBA3E ZNF714 SHC4 LYPD6B PCOLCE MCCC2 BRME1 ARHGEF25 TNFRSF10C RGS11 SP100 NPTXR RHOBTB1 SLITRK6 RANBP3L CCDC141 PCGF2 CERK ST7 CCNG2 TFAP2A FOXJ1 IL36RN CLEC7A ARG1 C9orf152 ALDH1A1 ALS2CL HGD NPR3 LRIG1 PDIA2 UGT2B15 PCP2 KCNQ2 ANKRD18A TFF1 KIF1A VCX AADAT ATP2B4 VASP MAF N4BP3 GAD1 XAGE3 SLC13A3 DENND1B TBX2 CT45A10 S100A14 SLC17A4 CD164L2 DAPK1 TRABD2B CYP3A5 ASAH1 ACAA2 KLK2 CDH19 SIPA1L2 GALNT7 KIF26A PCDH7 NRXN3 MAB21L4 RPS4Y2 KLK15 UGT2B11 IGFBP3 ZNF257 FEZ1 FAM149A SP140L SOX9 COXFA4L2 RASL11A EPHB2 FZD6 PPL SPRY3 HCLS1 DPYSL3 BARD1 SERPINB5 CXADR ADRB1 KCND2 PAPSS1 PCDH9 ZDHHC8 SPOCK1 NFATC4 GATA3 ADORA1 RPH3AL ANKRD2 HERC5 PLGRKT ENTPD2 HPCAL4 CHN2 SLCO3A1 LHFPL2 SYNPO ZFY PDZD2 TFF2 PGBD5 IL32 TLN2 SH3BGRL2 HOPX SH3BGRL GMPR EIF4E3 TMEM229B RND3 WDR36 SPDEF ZNF253 AMIGO2 NEGR1 BCHE CLEC11A REPS2 CPS1 PLA2G3 IFIT1 GC CYP11A1 ABHD2 MADCAM1 CAMK2N1 PXDN SIRPA ZBTB8B EFNB3 ALCAM STEAP1 RIMBP2 FYCO1 SCIN CHRM3 AOC2 AGT SLC16A3 ASPH SRPX TCERG1L KCNK13 CD24 TSLIG3C FAM177B LIPH CASP10 CITED2 NFASC UTY PAQR8 CA8 ITGB4 ZC3H12C SDC2 CIMAP1D TGFBR2 ARHGEF2 CAMK2B SCAMP5 MAGEA4 PPP2R2C PYGL SMARCA2 FUT3 PCLO ROBO1 TRIM2 MALT1 PPARGC1A THBS2 TINAGL1 KLK3 RCOR2 AFF3 NIBAN1 FRMD6 CXorf58 SLC2A4 AMOT AOC3 OGDHL PTPRU DNAH6 OSBPL6 TNFRSF11B NKX3-1 H2AJ GSTA1 TRDN CLN8 RPS4Y1 C16orf89 S100A2 FHL2 PEAK1 TENT5A FGF9 UST AGXT ADRA2C GIMAP2 IGSF10 DPYD KRT19 ZNF620 GSPT2 MC1R S100P SYDE2 NPDC1 COL27A1 HTR3A IL17RD GRIN1 LMO4 CPEB2 CAPN2 COL18A1 PCED1B CACNA2D1 RAP2B TCAP ITGA5 UGT8 FA2H TSPAN6 CC2D1A UNC5A FBXO15 SFTPA2 ZNF835 B4GALNT3 EFCC1 PAQR6 FGF21 C1R PDZD4 PDGFA ADORA2A ACTA2 H2AC15 FAM110B TMEM45A NR6A1 SPARC RPL10L NRXN1 GLI3 LIF ZNF488 C10orf143 DHRSX TIMP1 IGIP INPP4B CYP26B1 TMPRSS2 ITGA7 LYPD6 NAPEPLD SH3RF1 STAT6 BRDT MCAM SLC22A23 TNIK INHBE BEGAIN CHD7 ERFE BCL3 SYCE2 CAMK1D TMSB15A PLCH1 CES3 AHRR CMPK2 PARM1 PRDM16 GLDC IGFBP5 EFNB2 C19orf38 TFCP2L1 EGF CDC14A GXYLT2 EPHX4 IRS1 SERPINI1 HAPLN3 TTC23L TSLP ULK4 SAMD15 MUC5AC RTN1 LTBP2 KCNQ1 HSPG2 FN1 DNM3 ATP1A3 RIGI HCN2 TOX2 LGALS1 TRPM8 ARHGAP20 ZNF629 DDO AUTS2 HS3ST4 TRPM5 ELN PURA EPS8 TFPI TNC TSPAN7 CORIN S100A16 H4C16 PROCR PSPN DMGDH ADAM23 ARSD ACTL8 DDX3Y TMPRSS13 PDE6B CDK14 KIF25 ZG16B SYNE1 ABCA12 SYK UGT2B28 LRRC26 TLR3 TMEM59L STING1 GADD45G PCSK9 MTSS1 TSC22D3 KCND3 EFCAB7 IFI6 SSTR1 DLX1 MYLK ADAMTS15 SEMA6B DTX4 ERGIC1 PLD1 SPRED3 TLE2 ST8SIA4 TACR2 EIF1AY MAN2A1 LUZP2 HES4 SGK2 SAMD4A KDM5D GJB2 SUSD4 IGF1R SLC30A3 SLC38A4 SLC2A12 ABCG2 NDRG1 PTPN21 MDK ARHGEF3 ENO2 NCAM2 ARPIN CCDC74A GHDC TSPAN8 CADPS2 HLA-DQB1 MROH6 CYP2S1 HR KIF3C EBF4 LRG1 CLSTN3 ULBP3 DUSP4 ACOX2 CRISPLD1 SLC11A1 CTXN1 CHRNA2 CAPN1 RBM43 RWDD2B ZNF726 CCK RUNX2 PDK3 ZNF695 CACNB1 KLHL1 DYRK3 NEDD9 TRIM29 CABP4 MAMLD1 RARRES2 ELFN2 NR2F1 CYRIA TLL1 SPTLC3 CASZ1 KSR2 ACSF2 GREB1 SOX5 DOCK11 KDELR3 ATOH1 ANK2 SNCG ALDH1A3 STEAP2
Column: mmc5.xlsx-Top_changed_genes-Unnamed_3
Caption: See also Figures S4 and S5 and **Table S4**  Table S4. Top Changed Genes and Results of PANTHER Pathway Analysis Based on RNA-Seq Analysis, Related to Figure 5

Genes (873): CT45A10 TRIM54 GATA3 HMGCR GABRB2 SP140L ENTREP3 RALGPS2 TRIM2 PLEKHF1 SESN3 ORAI3 PRDM11 FBN1 HAPLN3 PITPNC1 PACRG AASS SMIM14 SUSD2 RAP2B TRPM5 RHBG SMIM1 ITGB7 MAF PARP8 GC XAGE3 AGRN GRB10 GPR26 CPAMD8 SPIC TMEM163 C1QTNF9B RNF112 MAT1A DPYSL5 ZNF737 ST8SIA4 CAPN2 GRIN2D CILP2 KLF7 NMNAT2 KHDRBS3 LIPG TMEM210 BARX2 ADRA2C SIK1 HCLS1 SDC3 KCNMA1 TFF3 DDR2 UNC5A ASRGL1 CD33 NEO1 SACK1E ADGRB1 SCNN1B TMED7 TCERG1L TMEM266 BMP7 SFXN3 DENND6B KDM5D NHLRC4 CPS1 GUCY1A1 RASGRF1 SOX5 QSOX1 RYR2 C10orf143 MUC3A NLGN4Y HPSE RPH3AL CPEB2 LOXL2 CNBD2 CLU ADORA2A CACNB1 SPOCK2 MYRF STC2 SORBS2 TRPM8 TLE2 IFRD1 C11orf71 MAGI2 NR2F1 ACTA2 SQOR TFAP2A LRIG1 TMEM74 PDE1A LEF1 MEGF6 SLC30A3 AHR ACSL5 PLEKHA2 NFKBIZ KIF26A CCN1 FREM1 NDRG1 SNCA LSM11 SSBP2 AGR2 MUC13 LOXL1 CCDC74B EBF3 CC2D2A SIRPA TMEM231 KCND2 CHN2 AOC3 UGT2B15 CCNP TTR TMEM200C APOD IPO5 RETREG1 SIX2 PIK3R1 INHBE FAM50B ADAM12 AMHR2 NAV1 ADAP2 PTX4 IFI44L CACNA1I SEMA7A OAT PPARG RANBP3L NPC1 S100A2 VIM C3orf18 LIPH C2orf72 PREX1 ATP2B4 CAPN1 BRSK1 H4C9 SFN KCNK13 PCOLCE HS3ST4 PLXDC2 CRYM GPR156 SULF2 SLCO3A1 ABCG1 LHFPL2 HRK PRSS12 WNT9A DLX1 FA2H LCP1 HOXB3 RHOBTB3 TMPRSS2 TMEM229B SLITRK6 ARG1 SCNN1A GGT7 PROZ GPR137C CDH24 ST3GAL1 ATOH1 LRRC10B KLK3 PLD1 ATP10A ERGIC1 TAS1R3 VWCE CFAP91 CDK17 SLC13A3 TMSB10 ZNF135 GJB2 PRKN NPTX2 IGFBP5 FAT1 SPRED1 SYNPO2L LGALS3BP TENM2 TMPRSS13 P2RX7 KCND3 RBM24 KCNS3 S100A14 KCNH2 ALB ADAMTS7 SLC1A4 MCTP1 SIPA1L2 SCARA3 LASP1NB TGFA ADAMTSL3 CD24 FAM131C NAALAD2 MDK KCNK9 LINGO1 SH3GL3 PELI2 CA8 CLSTN3 ZNF454 CYP3A5 NOX5 PLXNB3 SEZ6L2 COL7A1 MIPEP EPHA3 EIF1AY DYNC1I1 TMT1A ITGA5 NFATC4 MAP1A PROC SOD3 S100A16 CACNA1H DTX4 DMGDH SLC11A1 PYROXD2 NLGN3 CERK TACR2 ZDHHC8 TSPAN7 LDHD FSD1 SLC17A4 RAP2A AKR1C3 ACSF2 ZNF501 PCSK1N ADGRB2 LYRM9 CLEC11A HOPX EEF1E1 FOS ATOH7 PPL ADRA2A ITPR2 SNCG AKR1C1 ADGRL2 CORIN ITGB8 USP9Y ARHGEF28 AK5 EFNB3 ADRB1 MANEAL MUC1 ZC3H12C MGAT4A KCNMB4 FUT3 HERC3 CCER2 ALPK2 FMO1 ST6GALNAC2 HGD PLEKHG6 DPYD TBX2 IRX2 SYNE1 SDR9C7 OPTN NAALADL2 ZDHHC15 ZNHIT3 ARID5B TMEFF2 FBXL17 FOXJ1 ZNF488 CPVL SEMA3E ABAT FAM3C PLEKHA6 HECW1 ZBTB32 FDFT1 EVA1B PRDM16 BCAM BHLHE41 OSBPL7 APOBEC3H PGBD5 LYPD6 EPHB2 TRDN SLC16A3 KLK2 AGPAT4 CP NMU COLGALT2 ASNS RNF182 GATA5 ZNF703 RAB36 IKBKE PPP1R14C MOGAT2 ID2 RIN1 ARAP3 PTK6 TMCC3 SEMA4B GFI1 WFIKKN1 SPTBN4 ACAA2 NKX3-1 DLG2 DISC1 ZBTB8B ICAM1 FXYD5 CYYR1 GLI3 TRIM38 PLXND1 GPR161 DDC IGF1R NDUFA6 PDZRN3 SLC26A2 SOX9 RHPN1 PROS1 HUNK SLC38A4 PDGFC SATB2 CROCC2 LIF CAMK1D LYPD6B CDK7 DNAH2 IFI44 TRABD2B SRPX CDH19 NRP1 SIDT2 HGF SULT2B1 CAMKV SH3BGRL2 BCHE CDK6 NREP OGDHL ARHGAP20 SELL ARSD GALNT13 DQX1 ZNF334 TFPI PDE10A CLDN14 IL32 DZIP1L LTBP2 IL1R2 SDSL ADAM23 PEAK1 PKIB PLA2G3 STK32A SLC2A13 TNFRSF10C STOM DHRS2 SCD5 TMEM198 P3H2 FGF21 KIF12 TSPOAP1 GAD1 ZNF671 MET ETS1 ITGA3 BMPR1B NXF2B PNPLA3 GASK1A GNG7 TIMP1 CYP2E1 YY2 TSPAN8 VPS37D GSPT2 SAGE1 MAP2 INHBB REPS2 SH2D6 S100P TSPAN32 TLL1 ADM2 PTPN21 KALRN ZNF610 MECOM MT1F PGM1 LAMB2 GPR27 ELN B4GALNT3 NR4A2 INAVA NIBAN1 MYORG RBPMS CRIP2 C1S DUSP4 H4C16 PCCA ARHGEF25 SLC4A3 HS3ST3B1 TRABD2A CCDC78 GSTA1 CADPS2 SFTPA2 RHOBTB1 LAMB3 HLA-DQB1 TBX19 UGT2B17 ALS2CL VCY FBXO15 SPTLC3 FLNA TM7SF2 ZNF728 MAB21L4 LMLN BCAT1 GXYLT2 ILDR2 SYCE2 RIMS4 LRATD1 SSUH2 CBLN2 DDX3Y TMEM59L CHPF TNIK ASIC3 BARD1 PPP1R1B ADCY5 OTULINL MICAL2 CLEC7A COL16A1 TBC1D4 B4GALNT1 NXN PCDH7 CD163L1 SEMA6B HTR5A IGFBP3 GCA PDE6B CRISPLD1 LTN1 SRRM3 TMT1B SNAI2 GPR143 FOXN4 PCP2 L1CAM ARPIN C16orf89 PEG10 ROBO1 MCAM ALDH1A1 ST8SIA5 INPP5J ARHGDIG LRRN1 CDH12 MAP1B CCM2L ELFN2 PIK3R5 ADAMTS15 LGALS1 TMEM216 TMEM171 NEURL3 SP100 NR2F2 ANKRD2 COL17A1 ZNF726 ZPLD1 TNNT1 SLC2A3 TFF2 OAS1 EIF4E3 GNAI1 DHRS3 SQLE PCDHGC3 PTGES VWA2 SP8 PRSS23 POU3F2 SCIN ZNF253 NNMT ITPRID2 EFCC1 TLN2 KBTBD11 UST CABP4 H2BC18 AGT UGT8 IKZF2 SUGCT RELB CPT1C ADAMTS1 CCDC74A RAET1E ELOVL6 CACNA2D1 GBA3 GREP1 PTRH1 TNC ATAD3C GGACT AMOTL1 ADORA1 CA9 MUC5B PGC ISG20 TNFRSF19 NEFL ENHO ERAP2 WNT5A CASP8 SH3BGRL ZNF665 APCDD1 THSD4 AHNAK2 PRAC1 ACSS2 STUM ARC CASP10 ZNF114 FZD8 RCOR2 MYO15B C3orf80 CES3 ABCG2 SSTR1 PSPN LMO4 CLCN4 TSLP CYP26B1 EPAS1 PDZK1IP1 EMID1 FRMD4B CEBPG MYO5B LDOC1 PLCL2 ITGB4 MAP1LC3A OR51B4 TM4SF1 ZNF772 SLC4A11 TMSB4X RAB37 EPHA10 SLFN5 MPZ HMX1 PURA PKIA HTR2C NFASC TENT5A RAG1 TRIM29 DAPK1 CRABP2 ACTL8 RND3 RNF152 NKX2-1 NPPC TNFRSF11B FAM222A TRPV3 CA11 KREMEN2 MAJIN ZMIZ2 IL36RN DDIT4 KLK15 ATP1A3 TGFBR2 IFITM2 HSD3B7 ALDH2 SYTL2 SAMD4A TRANK1 PPFIA2 RTL5 KCNN2 AOC2 KRT80 MIOX MAK DGKB SCAMP5 MEI1 APOL3 MR1 A4GALT IFIT3 SSC5D SCART1 H2AJ GPX8 RORA TOX3 DUSP15 IFT57 GMPR ADCY1 H2BC12 TSC22D3 ATXN1 COL13A1 ANKRD18A CHAC1 SLC22A15 SYDE2 RIMBP2 COL27A1 BRDT CITED4 ZNF648 DCAF4L1 EGR1 PPP1R15A ERO1B HAP1 PARM1 HERC5 IFI35 FGF9 DNM3 NR3C2 ZNF365 PCSK9 TFF1 HMGCS1 ITGA11 POU2AF3 COLEC12 CCDC146 CNKSR2 RPS6KA3 NSDHL PLOD2 LUZP2 PLXNA3 SACS LAMB1 BNIPL CCNB3 OSMR AADAT ZNF844 MEGF8 PAQR8 ZBTB7C DCP2 DIO3 RBP3 MVD UTY BCAS1 NRXN3 LONRF2 WLS AK7 RALYL G6PD PHKG1 FST DAB1 MADCAM1 IRX3 PKNOX2 SYT17 GNAL TRIM7 TINAGL1 DHCR7 ARHGEF26 SHC2 SDC2 KCNQ2 CLDND2 KATNAL2 PAX1 ELK3 PLCH1 DERL3 CYRIA SLC7A11 HMGCS2 RTN1 MC1R IGSF9B RGS2 TMSB15A ZSCAN18 INPP4B ZIM2 ZNF629 AMIGO2 PDZD2 CCDC24 TMTC1 DCDC2B SHC4 CHRM1 SCNN1G ESPN CRACR2B MME GALNT14 RPS4Y2 H2BC11 RINL AGXT PYGO1 ZNF579 BRSK2 APOC1 RGL3 IGIP CYP2S1 FN1 HOXB6 TRIM58 ZFY MICAL1 NUDT11 PCED1B MYBPC1 AHNAK BASP1 STAC3 ENTPD7 DNAH6 RHOU CAPG WT1 CAPN5 PIK3IP1 CHRM3 CTAG2 SLITRK5 COXFA4L2 PMP22 IFIH1 OSBPL10 AUTS2 TP53I3 ZNF714 PAM MRAS SLC9A9 TMCC2 EFNA5 MAP7D2 CMPK2 TNS1 RPS4Y1
Column: mmc5.xlsx-Top_changed_genes-Unnamed_4
Caption: See also Figures S4 and S5 and **Table S4**  Table S4. Top Changed Genes and Results of PANTHER Pathway Analysis Based on RNA-Seq Analysis, Related to Figure 5

Genes (501): RTN1 KALRN KDM5D TMTC1 ARG1 DZIP1L LYPD6 TFAP2A DNAH2 CCDC74A HGF ARHGEF26 TBX2 ZNF648 INPP4B ITPRID2 MCAM RBM24 HGD SCAMP5 SIPA1L2 COL27A1 PPL ADAM12 LGALS1 BCAM AMIGO2 GMPR FRMD4B LUZP2 P2RX7 AOC3 KATNAL2 ADORA1 CYYR1 UGT2B15 GATA3 INAVA NFATC4 LAMB1 PLCH1 REPS2 TRPM5 RHOBTB1 ADORA2A HSD3B7 KCNMA1 ZNF253 VWA2 ITGB4 SYNE1 TMPRSS2 CLEC7A NR3C2 EPHB2 SLC17A4 COL7A1 ZNF135 ITGA5 ALB TMEM266 SNCA LTBP2 KCNN2 GXYLT2 HS3ST4 TMSB4X SH3BGRL2 ALDH1A1 TMT1B CLEC11A BARX2 ADAMTS7 LMO4 FN1 RTL5 TMCC2 TLN2 PLOD2 SP140L CD33 FBXO15 MGAT4A ZC3H12C TMT1A SLCO3A1 UST AGPAT4 SFN ABCG2 IFI35 ADGRB1 CAMK1D LIPH TRABD2B SIRPA FAM3C IGFBP5 DAPK1 BCHE UGT8 RIMBP2 TRANK1 CILP2 ZBTB8B ENTPD7 SOX9 ST8SIA4 APOC1 AGT BMP7 TIMP1 PURA MAP1LC3A NEFL SLC22A15 KCNH2 PKIB ANKRD18A KCNMB4 TMPRSS13 ASIC3 ZNF714 TMEM200C LAMB3 DDX3Y HCLS1 AOC2 TGFA FA2H VCY RPS4Y2 GAD1 NNMT ADAMTS1 PKNOX2 STK32A B4GALNT1 PELI2 SHC4 EMID1 INHBE CTAG2 NLGN4Y SLC7A11 GRB10 PTK6 ZNF728 MUC1 EFNA5 ZNF726 TNNT1 ACSF2 LRIG1 PARM1 ADRA2C SNCG FUT3 TMEM59L ADCY1 ZNF772 IFIT3 PDE10A DQX1 TENT5A UNC5A S100A16 SLC16A3 TRDN ITGA11 ZNF579 MUC13 SYDE2 TNFRSF11B TRIM54 CT45A10 HLA-DQB1 ARID5B ADRB1 TFF3 MOGAT2 NPPC EGR1 HERC5 LIF SLC2A3 CC2D2A ACTL8 CLU HMX1 ADRA2A RAET1E HAPLN3 ANKRD2 PCOLCE NHLRC4 DLX1 ROBO1 KCND2 FGF9 FBXL17 ZNF365 H4C16 SMIM1 SP100 TRPV3 ARPIN RBPMS ST6GALNAC2 GPR156 SEMA3E PRDM11 RALYL PRSS23 CEBPG ARHGDIG ALS2CL CACNA2D1 ARSD TMEFF2 SLC13A3 ITGA3 TMEM210 SLITRK6 SH3BGRL OSBPL10 IL36RN ICAM1 TGFBR2 EIF1AY IFITM2 CDH19 ADAM23 CROCC2 MAF SYCE2 GC SLC38A4 AUTS2 ZNF671 TCERG1L CCNB3 LEF1 IRX2 PTPN21 CERK CHAC1 TFF1 PLXDC2 PSPN NFASC RAP2A TFPI ZNF737 PNPLA3 BARD1 CHN2 HPSE POU2AF3 DUSP4 MCTP1 C16orf89 ADAMTS15 DNAH6 TSPAN7 ELN TINAGL1 CHRM3 CYP26B1 ZFY BRSK2 ACAA2 GBA3 CLCN4 BRSK1 OAS1 ILDR2 SAMD4A DISC1 TRIM29 RANBP3L PEAK1 CYRIA LGALS3BP SLC11A1 CCM2L INHBB TENM2 CYP2S1 ATP2B4 CPS1 RAP2B DDR2 PDE6B FOXJ1 NDRG1 ITPR2 MR1 CORIN CAPN5 PRDM16 RBP3 TRPM8 DTX4 S100A14 TSPAN8 PLA2G3 BHLHE41 SULT2B1 TFF2 ALDH2 FSD1 ARHGAP20 HTR2C TRIM38 PGM1 SH2D6 ZNF454 CACNB1 SLC1A4 RNF182 LIPG NKX3-1 CCER2 RND3 ZNF629 KCND3 CRISPLD1 ZSCAN18 SFTPA2 CASP10 KCNK9 GJB2 CNKSR2 UGT2B17 CCDC74B MEI1 SPTLC3 ARHGEF25 AKR1C3 ATOH1 DLG2 ZNF488 C3orf80 CAPN1 SOX5 CDH12 ADGRL2 MECOM IFI44L FOXN4 DAB1 HAP1 PCP2 SSTR1 TACR2 RPS4Y1 KLK3 SLC9A9 PAQR8 DNM3 BRDT USP9Y PLEKHA2 RGL3 ELFN2 ACTA2 CES3 SRPX ACSL5 IL1R2 TSPOAP1 CAPN2 SUGCT PDZD2 DPYSL5 DMGDH CYP3A5 NXN B4GALNT3 SCIN GNAL PLD1 PCSK9 XAGE3 HMGCS2 SULF2 ZNF610 TMEM229B S100P NMNAT2 EIF4E3 NOX5 HOPX CLDND2 COLGALT2 RHBG C3orf18 TSC22D3 TLE2 TNFRSF10C OGDHL GPR26 NEURL3 APOBEC3H NRXN3 TNC RPH3AL CPEB2 NR2F1 UTY GPR27 SPOCK2 CLSTN3 SLC30A3 EFCC1 CBLN2 LINGO1 SDC2 CACNA1I LYPD6B EBF3 AADAT LHFPL2 KCNQ2 H2AJ GSTA1 CPVL IL32 MADCAM1 ZDHHC15 MAT1A ARAP3 COXFA4L2 NAALAD2 TSLP ERGIC1 AGXT PGBD5 RAB37 TNFRSF19 IGIP FBN1 NIBAN1 PITPNC1 TLL1 PCDH7 TRIM2 CITED4 MRAS S100A2 TMCC3 IGFBP3 IGF1R KLK15 CMPK2 SEMA6B PCED1B ITGB8 STOM C10orf143 SP8 CADPS2 MAB21L4 ADCY5 C1QTNF9B TNIK EPHA10 VIM EFNB3 CABP4 SACK1E TMSB15A FREM1 KLK2 NKX2-1 POU3F2 MUC5B ZDHHC8 RCOR2 ATP1A3 SAGE1 RNF112 GLI3 DPYD CA8 KIF26A MDK CPT1C TM4SF1 GSPT2 FGF21 IKBKE MC1R MAP1B CRYM CA11 FXYD5 PDE1A CD24 KCNK13
Column: mmc5.xlsx-Top_changed_genes-Unnamed_5
Caption: See also Figures S4 and S5 and **Table S4**  Table S4. Top Changed Genes and Results of PANTHER Pathway Analysis Based on RNA-Seq Analysis, Related to Figure 5

Genes (121): UTY IKBKE GPR27 AGT RALYL LUZP2 MAP1LC3A SEMA6B TNNT1 BARX2 IL32 TMEM59L RANBP3L FA2H ALDH1A1 LYPD6B LYPD6 EIF1AY OAS1 ABCG2 SLCO3A1 ITGA3 INAVA IGFBP3 MAP1B ST8SIA4 MAF MECOM NRXN3 RHBG TRDN DDX3Y TRIM38 CPS1 CACNA2D1 SP8 ADRA2A CRISPLD1 MAB21L4 RND3 UGT2B15 KDM5D FGF9 MAT1A CYP2S1 ADORA1 SOX5 USP9Y GBA3 FBXO15 ITGB8 CCM2L ANKRD2 DPYD PARM1 ICAM1 SNCA LINGO1 KALRN DAB1 HPSE ZNF737 TGFBR2 TSPAN8 TMSB4X DISC1 SYDE2 SP100 SP140L RAET1E ELFN2 ZNF714 VIM PRDM16 PKNOX2 CTAG2 UGT2B17 CYYR1 HS3ST4 GPR156 ADAM23 CD33 ARAP3 KCNH2 ARPIN PKIB FOXJ1 TRIM54 HOPX HSD3B7 SOX9 PCDH7 XAGE3 NLGN4Y TSLP DNAH2 APOC1 SAMD4A BHLHE41 TMCC3 CCDC74B RHOBTB1 ZNF728 ROBO1 ITGA11 ARHGEF25 LAMB3 NFATC4 SNCG ARHGAP20 RPS4Y2 CYRIA ALB CLCN4 CLU ZFY TMT1A NEFL P2RX7 CCNB3 PLD1
Column: mmc5.xlsx-Top_changed_genes-Unnamed_6
Caption: See also Figures S4 and S5 and **Table S4**  Table S4. Top Changed Genes and Results of PANTHER Pathway Analysis Based on RNA-Seq Analysis, Related to Figure 5

Paper: PMC7292228 (part 2 of 2)
